Paper: PMC8252845 (part 51 of 57)
Gene lists read by software from the paper's tables and supplementary files (Rummagene). Names were converted to human gene symbols, whatever the organism studied; row order is not kept.

Column: mmc5.xlsx-TotalGO-Unnamed_758
Caption: Multimedia component 5
Genes (59): DNMT1, CCL7, DHFR, TNFRSF11A, CPEB3, FANCA, SNX6, ACVR1B, TNKS2, ERBIN, PSIP1, TNFSF13, MAP2K3, GATA3, ADAM12, TWF1, SLC11A2, MED13, ATR, PCNA, H2AX, SDC4, DICER1, DEFB4B, ZNF248, CASP7, FOXP3, LIMK1, WNK1, NET1, WWC1, SPDEF, FKBP1B, HSPG2, STK4, IER2, YES1, SRC, FOXO3, TNFAIP3, ANG, SPRY2, FGFRL1, OTUD7B, UBR5, TDG, IMPA1, MT-CO2, RAD52, CEMIP2, AR, SMN1, ABCA1, MECP2, RUNX3, SLC16A1, BCL10, RAN, APOA5

Column: mmc5.xlsx-TotalGO-Unnamed_759
Caption: Multimedia component 5
Genes (58): TNFRSF11A, ATF4, BCL7A, GDNF, HOXA9, S100A9, COL5A2, WWP1, TET1, MYBL1, ANG, KDM2B, STK4, FLOT2, LIN28A, GSTP1, AGPAT2, TET2, MRPS27, HSD17B1, SERPINH1, MAP3K9, ESR2, SMAD1, CCND3, GLI3, PKP4, CYBB, MAP3K7, NTF3, NEFL, BECN1, PTP4A1, SRGAP1, SOD2, SMARCA4, HSPG2, CDC14A, ABCA1, ZNF611, IFI27, NAV3, DAPK1, HNRNPK, SMAD4, CDC42, HMGB1, ATG2B, ARHGAP19, NKX3-1, IER2, CDX2, NR4A3, CTNNBIP1, PIK3R1, EDN1, PIAS3, LGR4

Column: mmc5.xlsx-TotalGO-Unnamed_760
Caption: Multimedia component 5
Genes (55): RASSF2, TGM2, PRKACB, TGFBR1, RAD50, NR1H4, NAIP, CDC27, CCR6, CUL5, WWC1, COL5A1, DAPK3, E2F5, ABCA1, PSAP, ERBIN, E2F1, MCC, HDAC2, ARNT, NEDD4L, CNR1, MAP4K4, IGFBP3, FOXO4, CCND3, DMD, ATF4, HMGA2, STK40, CISH, ANO1, GRB10, CXCR6, IER2, AKT1, FGG, KLF12, PPP1CC, RBL1, FLOT1, MAP2K7, CDK19, GATA3, VIM, ITGB1, SLITRK1, ERCC2, TFRC, CPEB3, PIK3R1, BTK, FOXC1, MGST2

Column: mmc5.xlsx-TotalGO-Unnamed_761
Caption: Multimedia component 5
Genes (56): STK40, NTF3, TGFBR1, UBR5, FGG, CDH5, SCO2, RET, HIF1A, RAB14, FGFR2, SGPL1, SOX5, HNRNPA1, ETS2, RCAN1, MAP3K14, PTEN, IKBKB, ZFP36, SP7, PBX2, EDN1, ARHGAP12, ATR, MBNL3, DYRK1A, HIF3A, UBQLN1, APAF1, ST3GAL1, HMGA2, SMARCD1, LRRFIP1, FOXP1, CD8A, GPR137B, MORC3, CTNNBIP1, WWP1, PICALM, NFIB, SYCP1, BMP2, BCL2, RAN, ZEB2, PLS1, GDF5, JMY, FOXO1, ILF2, FUT4, CXCL2, CDC40, PAK4

Column: mmc5.xlsx-TotalGO-Unnamed_762
Caption: Multimedia component 5
Genes (58): SOD2, CCR6, PTPN9, PLS1, TFAP2A, PSMD9, TOMM20, QKI, HDAC2, TLE4, ZFP36, SRSF11, NCOA3, FAF1, SCO2, IL17A, DVL1, SPP1, TP53BP2, NR2E1, MUC1, ENG, STMN1, CTNND1, PMEPA1, FAS, PIK3R1, APOA5, FOXE1, XPA, IL34, NRAS, IRF4, DAXX, IFI27, SEL1L, HIF1A, MAP3K12, RAB5B, RECK, E2F6, TCF4, PBX2, CHD9, HSPA8, SGPL1, NAIP, IRF2, ZNF83, RASSF2, ATG16L1, ABL2, FZD6, TLR4, PIK3CD, ESR2, CD44, KDM3A

Column: mmc5.xlsx-TotalGO-Unnamed_763
Caption: Multimedia component 5
Genes (58): NOVA1, PRDX6, MAGEA2, NLN, ATF3, AGO1, KLF12, HERC4, CXCR4, NR1H4, MYLK, CDK3, NAIP, PADI2, SLC26A3, PRKG1, DNM1L, CCL5, CD44, BMPR1A, FURIN, PIK3R1, FLI1, GSTP1, FKBP1B, XPA, TAB3, RABEP1, ANXA1, ZNF83, SMAD5, DIRAS3, CDK8, SEL1L, TP73, CCR6, UBE2I, BRCA2, ENG, RBBP8, NFAT5, MEN1, FOXE1, APOA5, RPL11, FOXO1, HIPK1, EGLN1, SNX6, DRD1, TNF, RDX, IKBKB, AKT2, TFEB, ANKRD46, MCL1, SOX6

Column: mmc5.xlsx-TotalGO-Unnamed_764
Caption: Multimedia component 5
Genes (56): ANXA2, SKI, ACVR1B, HSPA8, DYRK2, AGO4, CDK1, BECN1, ITGA6, PSMD9, SFRP4, UBR5, ATG4A, ROCK1, LZTS1, TFAP2A, SPRY2, FKBP1B, TWF1, MAP3K5, TRAF6, CDH5, SYNCRIP, MEN1, DYRK1A, CCL5, NR1H3, COL4A2, TNF, CD24, PAX3, SREBF1, LIN28B, BTK, TP73, PRP4K, BMPR2, LDHA, AGO1, MARF1, VIM, CDX2, BAMBI, IKBKB, IFNB1, PCNA, SPDEF, TSPYL2, ACTG1, MAP3K9, ATG5, DLL1, PTTG1, CCN1, ZFPM2, GADD45A

Column: mmc5.xlsx-TotalGO-Unnamed_765
Caption: Multimedia component 5
Genes (56): VIM, PRDM1, PRP4K, PADI2, LGALS9, CTNNBIP1, TET2, H2AX, PDLIM7, SATB1, JAK2, HELLS, MYBL1, RAB1A, CTNNB1, NR1H3, AKT1, MAFB, POLE3, HNF4G, LCOR, TOPORS, LGR4, NUMB, IARS1, YES1, LEFTY2, HPSE, PIK3CG, SRCIN1, E2F2, PRKAA1, HSPA8, BRCA2, RUNX3, IL10, RAN, CDX2, GNAI3, IL32, CCN1, SKI, HDAC2, CPEB1, ZNF493, PTHLH, ADAMTS6, PRKCZ, AGO4, KLF4, MMP9, CTNND1, MUC1, SIRT6, ERBB4, IL17A

Column: mmc5.xlsx-TotalGO-Unnamed_766
Caption: Multimedia component 5
Genes (57): SMAD5, HLA-G, TSEN15, MAPK8, HDAC2, EIF3A, FUT8, ADAMTS6, HMGA2, FOXM1, SUFU, MAFB, OTUD7B, PROS1, SLC31A1, RGS5, NFIA, TLR7, PPP2R5E, MAGI2, GATA3, LDLR, DUSP10, DAPK3, FXN, XRCC2, RBBP8, NPAS3, NR4A2, RHOA, APAF1, BAMBI, IKBKB, ABL1, MUC1, BACH1, CREB1, TNK2, IGFBP3, PODXL, TP53INP1, AKT1, CCL7, HSPA1B, PBX3, SDHD, SOD2, THRB, MAGEA2, SIRT6, CASP8AP2, GPS1, CKAP5, AR, IFNB1, RELA, CPEB1

Column: mmc5.xlsx-TotalGO-Unnamed_767
Caption: Multimedia component 5
Genes (56): DAPK3, BCL6, XIAP, CASP8AP2, GDF5, HTR1B, TRAF6, MAGEA2, EDN1, RAC1, RGS5, CRTC1, SP7, PRKCZ, PIK3CD, RCAN1, IARS1, ABCB1, ATF3, SERPINB9, ILK, PCBP2, CHEK1, ZEB2, RBFOX2, TRPS1, NR1H4, CRKL, PPP2R5E, NCKAP1, GPNMB, IGFBP3, DNM1L, GNA13, HSPA1B, ITGB3, RUNX3, RTN4, TGFB2, GREM1, RBBP4, OSBPL6, EXOSC2, CDC42, EYA1, SYK, CYBB, TGM2, ABCA1, GPC3, HSPA8, IKBKE, PBX3, IKBKB, HIF1A, CASP7

Column: mmc5.xlsx-TotalGO-Unnamed_768
Caption: Multimedia component 5
Genes (56): HSPA1B, APAF1, GPR137B, CPEB2, ING1, CIAPIN1, TRAF6, RAB18, RAD50, PSMD9, SPRED2, MATR3, BCAR1, TGFBR1, PIM1, ING4, PSIP1, SH3GL2, GNAI1, CYBB, SDC1, ALOX5, KDM4A, HIF3A, MTDH, SATB2, HSPA8, RTN4, RBBP4, LIN28B, H2AX, OTUB1, GREM1, DNMT1, COPS8, CIT, TRAF3, IRAK1, MAP2K3, IER2, SYK, LDLR, VEGFA, BDNF, CXCL12, BMAL1, NUMB, SHC1, CENPF, RASSF2, VLDLR, CYP2J2, MAP3K7, BACH1, IL32, NEDD4L

Column: mmc5.xlsx-TotalGO-Unnamed_769
Caption: Multimedia component 5
Genes (55): CUL2, CTNNB1, JUN, PTPN14, SNAI2, VAV3, AKT1, SCO2, MACC1, YAP1, KDM2A, TLR7, MORC3, RAD50, HSD17B1, VEGFA, CNR1, ATG2B, TRAF6, HDAC1, SNCA, SECISBP2, CHD9, CDKN1A, IGF2BP2, PIM1, MTDH, JAK3, BRD7, JAK1, TIA1, IMPDH1, BMP2, PTPRD, PRPS1, HNRNPA3, GRM4, STAT1, BMP7, BMPR2, SHC1, ARIH2, DNAJB11, NKX3-1, PLCXD3, FOXO1, SERPINH1, TOMM20, MEF2A, COL4A1, MAP3K12, SYK, PBX2, ZEB2, HMGA2

Column: mmc5.xlsx-TotalGO-Unnamed_770
Caption: Multimedia component 5
Genes (55): YBX1, BMPR1B, SMAD5, ACTR2, SERPINB9, NEDD4L, TFRC, TFAP2A, LCORL, EGLN1, TMEM64, SERPINH1, YAP1, FKBP5, RERE, L1CAM, TP53I11, FOXE1, IRF9, FOXC1, BMP2, HDAC1, DNM1L, APOA5, ZEB1, NFAT5, KLF4, IRS2, SYCP1, ITGB3, ATG7, MYD88, GRB2, SLC7A6, HOXA1, CYP2C8, HMGB1, SNCA, JAK2, PRKCD, SECISBP2, CLTC, GLI3, NR4A2, UBE2C, NCOR2, PROX1, ESRRA, HIF1A, IGF2, E2F6, EMSY, UHRF1, DVL1, SCAI

Column: mmc5.xlsx-TotalGO-Unnamed_771
Caption: Multimedia component 5
Genes (55): DET1, DLL1, LDLR, BTRC, SCAI, DTL, ACVR1B, MYC, UHRF1, POSTN, CREBZF, E2F1, AR, CUL2, BTG3, ETS2, MORC3, WEE1, SPIN1, PDGFA, ITGB1, PBRM1, FOXN3, PAK4, NRAS, HDAC8, RHOBTB1, GRM4, SDCBP2, CYLD, TICAM2, TWF1, YES1, IRS2, TCL1A, INPP5F, RERE, BCL7A, PSIP1, RDX, FOXJ3, CDK8, DICER1, MCM8, LATS2, CYP2C19, RBAK, SLC35F2, ERN1, STOML2, NFIB, ARMC2, TP73, TAB3, XPA

Column: mmc5.xlsx-TotalGO-Unnamed_772
Caption: Multimedia component 5
Genes (55): TET2, FGFR1, SKI, NCOA1, DNAJA4, DVL1, BMPR1B, CCNG1, TCEAL1, NR0B1, HSPG2, FLI1, SPIN1, TNFSF13, GPNMB, VIM, APOA5, CCNF, MRPL18, RUNX2, SEMA4D, LZTS1, LEFTY2, IRF4, HIPK1, VEGFC, BMF, RHOBTB1, MASTL, CCDC88A, ZFP36, SIAH1, NKX3-1, MYC, NCOR2, BRCA2, CHD9, RAB27A, HDAC8, FZD3, MTOR, ZEB2, NUMB, RAD51, TXNIP, PADI2, PAX6, ZFPM2, ETS1, CHUK, SRC, TNFSF13B, RAB5B, PTHLH, PMEPA1

Column: mmc5.xlsx-TotalGO-Unnamed_773
Caption: Multimedia component 5
Genes (55): VIM, TET1, SP7, FLOT2, ZFPM2, INSIG1, SYNCRIP, MYLK, ID1, ZNF83, SRC, PRKCZ, HOXA9, DEK, FOXC1, EPHA5, TBXA2R, SLC34A2, DUSP10, BRAP, IFNB1, JAK2, HIF1A, NLN, RAN, RELA, SND1, MYLIP, MASTL, ABCB9, ANXA2, PHLPP2, ACVR1B, PIK3C2B, FHIT, ACTG1, TRAF6, PRKAR1A, ELAVL1, SERPINB5, PCNA, BCL11A, SET, TAB3, SOX6, BBC3, ZNF217, AKT1, ABCC2, CCDC88A, ABCA1, ITCH, OTUD7B, FZD5, BAMBI

Column: mmc5.xlsx-TotalGO-Unnamed_774
Caption: Multimedia component 5
Genes (55): BCL11A, CCL7, MARF1, PRKAA1, UBE2A, FKBP1B, SDC4, EPHA5, TET1, PAX6, FOXG1, MCM3, DAPK3, PPARA, H2AX, ID1, TNK2, ITGB3, APOA5, VLDLR, ANP32A, SRGAP2, MAP4K4, PCNA, SPRY4, NRF1, NFIB, GRM4, PTK2B, COL5A2, RBL1, FOXP3, LRIF1, TNFRSF11A, TGFB2, FMR1, RAN, FMOD, HSPA1B, HPSE, SLC16A1, TNFAIP3, LGR4, ZNF254, ETV1, PSAP, BCL6, SMURF1, MAPK9, SOD2, COL4A2, SH3GL2, KDM5B, NR1H3, TRIM71

Column: mmc5.xlsx-TotalGO-Unnamed_775
Caption: Multimedia component 5
Genes (55): MAGI2, CPEB1, CRTC1, NR4A3, PLAU, RBL1, ESR1, BCL2L11, NR1H4, FOXP3, HNRNPK, NET1, IER2, SLC34A2, ATR, SYK, PTPN1, TOPORS, IRF7, TXNIP, CYP19A1, CYBB, RPS7, LDLR, TNFAIP3, SLC16A1, GNAI3, CDX2, RAB14, CDKN2A, MECP2, TGFBR1, DND1, SMAD5, LGR4, CHD4, CREG1, ULBP2, DIO1, ALK, IRF4, BMAL1, CENPF, SOD2, KIF26B, DICER1, ZNRF3, BNIP3L, GATA3, DOCK4, SPP1, FOXG1, RELA, ARHGAP5, IFT38

Column: mmc5.xlsx-TotalGO-Unnamed_776
Caption: Multimedia component 5
Genes (55): CDK1, RAD50, TGIF2, SRGAP1, NR1H4, MAP3K9, ACVR1B, TLR7, INPP5D, TET2, NR5A2, IGFBP3, DKK3, LOXL2, CPEB3, ZNF652, ZNF611, RASSF1, VLDLR, ZEB2, TNFRSF11A, NR4A3, STK4, SMARCA4, RAB14, BBC3, FUT8, IL6, CARD10, OTUB1, BCL6, VIM, CASP8AP2, FOXE1, TNKS2, PKN2, EDN1, MYCBP, REG4, PTPN14, MAP2K3, BRCA1, IKBKE, IFITM5, RPS7, ANAPC1, FKBP1B, SUFU, FLOT1, SECISBP2, GATA3, ESR2, TNFAIP3, HNRNPK, PICALM

Column: mmc5.xlsx-TotalGO-Unnamed_777
Caption: Multimedia component 5
Genes (53): ESR1, IRS2, CXCR6, PROX1, LCORL, CDX2, ANAPC1, TAP1, IRAK1, BMP2, IRF2, GATM, SERPINB5, ARHGEF2, UBQLN1, ZFP36, TGIF2, BMAL1, AKT1, TLR4, MED13, PHF14, AGTR1, NCKAP1, AGPAT2, PBX1, CCND3, HMGA2, XPA, PSIP1, APAF1, HMGB1, MAP3K14, NR4A3, PCGF2, IER2, FANCA, NLK, CAV1, RCAN1, DAPK3, ANO1, RASSF2, PAK4, RABEP1, BCL10, ABCB1, SOCS4, CCR6, FLOT1, TAB2, RAN, SLC7A6

Column: mmc5.xlsx-TotalGO-Unnamed_778
Caption: Multimedia component 5
Genes (57): ANK2, CPEB3, THRB, TSPYL2, SOD2, BTRC, ITGB3, FOXO3, SPIN1, PCGF2, CAV1, ZNRF3, CRKL, FOXO1, MSLN, THSD7A, FBXO8, LATS2, NTF3, PTGS2, ADAM9, SOCS6, E2F6, INPP5D, PRKACB, UBQLN1, SHANK2, NR1H4, PPP1R10, PLAUR, LGALS9, STK40, DTL, PAK4, KMT5A, IGFBP3, AKT1, CPEB2, COL5A1, MCM8, PRKG1, TLR4, RAB18, TLE4, IFI27, ZNF83, NEDD9, MT-CO2, TP53INP1, NLK, RAB11FIP2, MYADM, E2F1, HIF1A, NKX3-1, DET1, MATR3

Column: mmc5.xlsx-TotalGO-Unnamed_779
Caption: Multimedia component 5
Genes (55): MEF2A, TNFSF13B, TFAP2A, MTHFR, SCO2, ATF3, PBX1, LDLR, RXRA, CDC14A, FURIN, CCL5, PTEN, SDHD, PSMD9, IFI27, ARHGAP12, HRAS, RET, SPDEF, CD8A, YAP1, TLE4, MAPK8, KMT5A, SHANK2, HELLS, DVL1, IL34, RAD51, DIRAS3, STAT1, ZEB2, APAF1, VSNL1, PLAUR, DR1, RNASEL, MRPL18, SFPQ, RCAN1, AQP4, MAP2K7, NR1H4, OTUB1, ERCC2, CHD9, PRKG1, FOXC1, FOXO1, SRR, SGPL1, CDK8, CPEB3, ILK

Column: mmc5.xlsx-TotalGO-Unnamed_780
Caption: Multimedia component 5
Genes (57): TRIM71, ACTG1, PTHLH, DMD, LRRFIP1, ICOSLG, HTR3E, NCOA3, KDM3A, SRR, BTK, ZEB2, NFIB, STIM1, IRF5, ENG, POLE3, BMI1, BCL2, GPC3, RABEP1, TAB3, MTHFR, MARCKS, FBXO11, FAS, MSLN, TFAP2A, ZEB1, NR1H3, RASAL2, TRPS1, CD24, PMEPA1, BRCA2, TRIM32, MASTL, MAP3K14, E2F6, CDKN1A, MAP3K12, CD44, LIN28B, LZTS1, FURIN, GADD45A, CUL2, SNAI2, CLTC, CASR, IARS1, CHD9, CHUK, APAF1, SPDEF, MDM4, ATG7

Column: mmc5.xlsx-TotalGO-Unnamed_781
Caption: Multimedia component 5
Genes (57): CDK8, SYK, TBC1D8B, BMPR1A, ILF2, TRAF3, MAP3K12, INPP5F, AKT2, MAP3K9, ABCB1, CARD11, ANXA1, JAK2, FOXP1, VIM, SETD2, BMI1, NFAT5, NR0B1, CTNNB1, GREM1, ALK, ID1, COXFA4, UBE2I, SRGAP2, SRCIN1, SLC26A3, PDHA1, IRF4, CDKN1A, FASLG, CXCL12, FMR1, POLE3, CIAPIN1, HRAS, AGO1, LDHA, SMAD5, BTK, IFNB1, TRIM71, TCF4, FRAT1, PIK3C2B, HDAC9, PDGFA, KLK6, ESRRA, CPEB1, TNF, LIN28A, ROBO1, UHRF1, ICOSLG

Column: mmc5.xlsx-TotalGO-Unnamed_782
Caption: Multimedia component 5
Genes (53): SPRY2, MAP3K12, ANXA2, AKT1, MUC1, FGFRL1, SREBF1, CEMIP, CASP8AP2, TNK2, ALK, TET3, ESRRA, FOXP3, IFT38, LOXL2, FKBP1B, CCNF, MTOR, LZTS1, IMPA1, ACVR1B, XIAP, ATG4A, CHD9, KDM5B, ANXA1, POU2F1, CREG1, DNM1L, GREM1, AGO4, MYC, PCNA, BAG1, TCL1A, COXFA4, BMP7, NR4A2, GDNF, SECISBP2, BRCA2, CAMK2D, NET1, QKI, ACTB, FOXO4, RAB18, FOXP1, CCN1, LIN28A, VIM, PAX3

Column: mmc5.xlsx-TotalGO-Unnamed_783
Caption: Multimedia component 5
Genes (56): FZD5, IFNB1, HNRNPK, CTNNBIP1, TCL1A, CXCR4, FOXO4, SRGAP1, RAB18, TNFSF11, SNX6, IKBKE, VEGFA, JAK2, SH3GL2, CDX2, GPNMB, BTG3, ACSL4, NFAT5, LOXL2, MUC1, GREM1, ULBP2, MYO10, CYP2J2, ELAVL1, RHOA, PDLIM7, TWF1, PKN2, TXNIP, GDNF, TET2, MMP9, LGR4, KDM2B, CD151, XRCC5, MAFB, COL4A1, BRD7, FGFR2, MAGEA2, CEMIP2, DNM1L, EPHA5, PRKAA1, CCRL2, ITGB3, FANCA, ALOX5, ATF6, RAN, GLI3, CAMK2D

Column: mmc5.xlsx-TotalGO-Unnamed_784
Caption: Multimedia component 5
Genes (54): PTK2B, GATA3, CISH, LDOC1, GPC5, ACSL4, MAGI2, BNIP3L, VEGFA, NR5A2, MCM3, YAP1, BECN1, PBX3, DAPK3, STMN1, DMTF1, ITGA6, ALOX5, SH3GL2, TWF1, FLOT1, FANCA, GNA13, SPRY2, NPAS3, VLDLR, YWHAZ, PAK4, HOMEZ, ZNF493, MAP3K9, DYRK1A, ANO1, HIF3A, YES1, DAXX, NCOA1, FGFR3, CCN2, SMURF1, CCNG1, SOD2, LDLR, TNK2, CSNK1A1, MAGEA2, IRS2, PPARA, ABL1, PKP4, JUN, IKBKE, IGFBP3

Column: mmc5.xlsx-TotalGO-Unnamed_785
Caption: Multimedia component 5
Genes (51): SPIN1, RAB1A, FGFR2, EDN1, MYC, KSR1, RBBP4, SHANK2, IER2, TXNIP, UBQLN1, DAXX, DIO1, ITGB1, IGF2BP2, CDK3, KDM2B, TAB2, NR1H4, FGFR3, NUMB, TLR7, TAF9B, RAC1, PRKCD, BCL10, EXOSC2, PDGFC, IL6, SP7, RAB11FIP2, BCL2, CRKL, SHC1, GPNMB, ELAVL1, TACSTD2, ERCC2, E2F2, ZEB2, BNIP3L, SDC1, DEDD, GPS1, NDRG2, YAP1, GRM7, RPL11, INSIG1, CTNNBIP1, ACTR2

Column: mmc5.xlsx-TotalGO-Unnamed_786
Caption: Multimedia component 5
Genes (51): TSEN15, CPEB2, CLTC, TCF4, AKT2, CREB1, GRB2, ZNF652, DET1, PSIP1, SERPINB9, FXN, PPP1R10, TAF9B, TIA1, PPARA, LCORL, SFRP4, CCL5, RET, STMN1, PTGS2, KDM4A, RASSF2, UPF2, CYP2C8, VEGFC, CREB5, APAF1, JMY, RPL11, MYB, TNFSF13B, OTUD7B, PPM1K, SPRY4, PIM1, PTP4A1, VLDLR, COPS8, TNFAIP3, PBRM1, PEA15, PHF14, AKT1, BMPR2, TP73, PTPRD, CTNND1, LRRFIP1, ACSL1

Column: mmc5.xlsx-TotalGO-Unnamed_787
Caption: Multimedia component 5
Genes (51): MAP3K1, MASTL, KRCC1, MARCKS, NR4A3, COPS5, FOXC1, ATG16L1, CRTC1, PRPS1, TNFRSF11A, NFAT5, RNF2, TGM2, NR1H3, TCF12, PIK3CD, BMI1, PSIP1, HDAC1, NCAM1, PRKACB, IGF2BP2, LATS2, TAGLN2, ARHGEF2, IL10, MYD88, FAF1, BMPR2, MYB, CUL2, FGFRL1, FAS, PHF14, ITGB3, KLF4, MEF2A, CDK8, CYP2C19, UHRF1, NEDD9, PAX3, DEFB4B, SKI, FOXO3, DNM1L, SPRED2, CDK3, ETS1, SLC39A8

Column: mmc5.xlsx-TotalGO-Unnamed_788
Caption: Multimedia component 5
Genes (51): SFRP4, INPP4B, PRKCZ, AR, PDLIM5, NKX3-1, LCORL, TAX1BP1, ID1, RUNX2, RASSF5, KLK6, IER2, MYC, CD1C, RBFOX2, RNASEL, RAD51, DAPK1, CD274, AKT1, UBE2I, FOXO1, XRCC5, MAP2K3, SSX2IP, ABCB1, MBNL3, DNAJA4, NFIB, MT-CO2, PCGF2, ARIH2, AKT2, YBX1, KLF4, PRKAR1A, LDLR, GSTP1, RAD23B, RBBP8, ATG7, KRCC1, FOXO3, KLF12, DND1, SCAI, ERN1, NPNT, CPEB1, GPR137B

Column: mmc5.xlsx-TotalGO-Unnamed_789
Caption: Multimedia component 5
Genes (51): GREM1, YES1, HSPG2, ST7L, IMPDH1, JAK2, ZNF217, BMPR1B, ZEB2, HDAC8, CIT, SERPINB5, LATS2, IRF4, BDNF, SOX6, TFAP2A, BCL7A, TOMM20, ROCK1, MCC, IDH1, CPEB3, HIVEP2, ITCH, PAX3, NCAM1, CDC14A, CCL7, ANXA1, GIT1, TRAF3, SMAD1, PDGFA, ANAPC16, SRSF11, AR, SSX2IP, FOXC1, CAPRIN1, FOXJ3, EPHA5, HDGF, TNFSF11, IL10, FLOT1, HIF3A, PDCD10, UBE2C, ITGB3, SREBF1

Column: mmc5.xlsx-TotalGO-Unnamed_790
Caption: Multimedia component 5
Genes (53): PDLIM7, BGLAP, TCEAL1, VIM, CDX2, KDM3A, HSPG2, SRC, EGLN1, TP73, NR3C2, CASP8AP2, ABCA1, CYBB, HLA-G, ERBIN, DMD, RUNX3, MAP3K14, GADD45A, TRIM71, CAPRIN1, GRB2, TRAF3, MARF1, LDLR, JAK3, TNFRSF11A, HMGB1, FASLG, SLC33A1, BMF, STOML2, PTBP3, RECK, SLC7A6, NFIB, RAD51, GRB10, UBE2A, KDM2B, PPP1R10, TNK2, XRCC5, SAPCD2, RAB18, SLC11A2, TCF7, EPHA5, SOCS2, BRAP, ZFP36, POSTN

Column: mmc5.xlsx-TotalGO-Unnamed_791
Caption: Multimedia component 5
Genes (51): SERPINB5, TRAF3, FRAT1, TET1, IGF2, BTK, ZNF83, TRIM24, ILF2, KDM3A, BACH1, MT1M, SIAH1, PHLPP2, RAD50, SLITRK1, PSAP, TDG, E2F1, TP73, PTPN1, SET, ZNF493, RBFOX2, PAX6, ALK, DYRK1A, EIF4G1, TCF7, SKI, POU2F1, NFAT5, TNFAIP3, HSF2, RAN, CYP19A1, VEGFA, ITGA6, ABCA1, NF1, CXCL2, IGFBP3, MTHFR, IER2, SH3PXD2A, TGFBR1, IRF4, ETS1, GPNMB, DLL1, SND1

Column: mmc5.xlsx-TotalGO-Unnamed_792
Caption: Multimedia component 5
Genes (50): SMARCD1, SKI, HUWE1, TGFBR1, PRKAR1A, PKIA, NLN, ADAR, LOXL2, PAK4, SLC2A1, SETD2, BRCA2, PBX2, ARHGAP12, RBL1, DOCK4, TNKS2, FMOD, SPRY2, KLK6, PRKCZ, VLDLR, CYLD, CCL5, SDC4, MYLIP, CDC42, SOD2, BMP2, NPEPL1, CTNND1, ACTG1, GPS1, TRIM24, SPRY1, TRIM71, TPM1, QKI, LCOR, TCF21, LEFTY2, DDR1, PIAS3, BDNF, NR4A3, RCAN1, TBC1D14, YAP1, FOXP1

Column: mmc5.xlsx-TotalGO-Unnamed_793
Caption: Multimedia component 5
Genes (52): NPAS3, RAB14, STX16, PRKCZ, MACC1, MTPN, ATF6, MAOA, ZNF254, PCGF2, SPP1, FSCN1, TET3, NR1H4, IL13RA1, MTAP, DKK3, PDCD10, MUC1, PBX2, ALK, NET1, CLTC, UHRF1, HUWE1, CEMIP2, TGFBI, BBC3, FOXE1, FKBP1B, SDC1, NR1H3, DNAJB11, CIT, SRGAP2, DVL1, PLAU, EPHA2, PMEPA1, ROS1, FANCA, TRAPPC2, CTNNBIP1, CREB1, SNX6, DUSP10, ZFP36, RAD50, NR4A3, ABL2, RBBP8, YES1

Column: mmc5.xlsx-TotalGO-Unnamed_794
Caption: Multimedia component 5
Genes (51): ANXA2, CCL5, WWC1, TGIF2, LATS2, HERC4, MYADM, CCN2, XPA, FGFR1, TXNIP, TMEM64, CPEB3, ROCK1, UHRF1, AGPAT2, BECN1, PCGF2, OSTF1, THRB, BMP2, CPEB1, NR0B1, MAOA, SEMA4D, CHEK1, RAC1, ESR1, MYC, HNRNPA3, CASP8, NFIA, NEDD4L, LZTS1, NRF1, YES1, IFNB1, TGFB2, SRGAP1, CHD4, FOXE1, FXN, LOXL2, CCL7, MAP3K9, MTPN, STK4, TBC1D14, CDX2, GPC5, ECHS1

Column: mmc5.xlsx-TotalGO-Unnamed_795
Caption: Multimedia component 5
Genes (52): RAD51, XPA, CREB1, CYBB, BCL2L11, NEFL, XIAP, SLITRK1, CASP8AP2, COL5A1, NR1H3, GRB2, IFI27, TICAM2, MORC3, UPF2, CENPF, TLR4, PCNA, CPEB3, SH3GL2, PRKAA1, ANO1, AKT1, JAK3, MEPE, TSPYL2, RAD52, E2F2, IGFBP3, ILK, OTUD7B, MEF2C, FANCA, MYC, WWP1, RAB13, MAPK9, CDK1, IKBKE, JAK2, RUNX3, ERCC2, RNF43, OSTF1, VEGFC, CCND3, RASSF1, MCM8, INPP5D, DEDD, PIK3CD

Column: mmc5.xlsx-TotalGO-Unnamed_796
Caption: Multimedia component 5
Genes (51): RNF43, MEF2C, BNIP3, BTK, CDC42, CCR6, LDLR, NEFL, DVL1, CYP2J2, HOXB3, PIK3R1, CPEB1, ITCH, MYADM, BNIP3L, CHEK1, GREM1, SPRED2, PADI2, TSEN15, ETS1, FURIN, RAD50, PTPN14, MAGI2, STK40, PEA15, MECP2, LGALS9, PRKG1, IKBKE, GATA3, PBX1, HIF3A, ING4, TNFRSF11A, RCAN1, LRRFIP1, PICALM, ARHGAP19, TSPYL2, IFIT2, RAB11FIP2, IGF2, LSP1, PTPN11, TRIM71, SEMA4D, NCAM1, SPRY2

Column: mmc5.xlsx-TotalGO-Unnamed_797
Caption: Multimedia component 5
Genes (52): IER2, FOXP1, MFAP4, MCM3, EPHA5, ANK2, VEGFA, ALK, REG4, SNAI2, FHIT, AKT2, TNFRSF11A, E2F6, S100A8, SMARCA4, UBR5, ACTR2, IRF2, TGM2, RAB23, RET, CD1C, PROX1, EDN1, ARIH2, NCOR2, PADI2, NEDD4L, IKBKE, TDG, PTPN9, TNK2, BMP2, NTN4, PTEN, TLR7, SPDEF, PLXNB1, PTPN11, CASP8AP2, CD24, CYLD, HTR3E, ERCC2, SGPL1, MAMDC2, TAB3, TCF12, JUN, ZEB2, SDHD

Column: mmc5.xlsx-TotalGO-Unnamed_798
Caption: Multimedia component 5
Genes (51): ARNT, TRAPPC2, LOXL2, SHANK2, FXN, PIAS3, PAK4, DTL, FAS, NTN4, NR0B1, TACSTD2, SERPINB9, DVL1, TP73, UGT2B15, TAP1, YAP1, SRCIN1, GPR137B, FURIN, SULT1A1, SFPQ, GREM1, TNFAIP3, PAX3, TNFRSF11A, IARS1, HDGF, SDHD, GPNMB, IKBKB, MORC3, FOXO1, HRAS, RBAK, AMOT, ADAMTS9, ENG, POLE3, UBE2C, ZFPM2, MUC1, S100A9, TRAF3, CDK8, ANP32A, DHFR, DRD1, LRRFIP1, CDC7

Column: mmc5.xlsx-TotalGO-Unnamed_799
Caption: Multimedia component 5
Genes (50): LZTS1, HIF3A, CDC7, AKT2, TOMM20, HSPA8, BTK, PKP4, ZFP36, STOML2, NTF3, FGFR1, VEGFA, MAPK8, TAB3, IRF5, TFAP2A, CUL5, CHD9, ATG4B, IGF2BP2, IMPA1, NCOA3, AGO1, MRPL18, CDKN2A, CLTC, PTTG1, PCNA, SKI, BGLAP, PAK4, UBE2I, PTK2, CRKL, CYP2C8, AMD1, XRCC5, HSPA1B, CCNF, SPRY1, NKX3-1, FCGR2B, IARS1, BRCA1, MAGEA2, ELOVL1, UGT2B15, CCR6, LIN28A

Column: mmc5.xlsx-TotalGO-Unnamed_800
Caption: Multimedia component 5
Genes (49): TSPAN1, ZNF493, CDK19, CPEB1, FOXC1, HELLS, COPS8, AGO4, TRPS1, MDM4, FOXO4, HSF2, SREBF1, RDX, MAGEA3, IL32, FZD6, HSPA1B, GDNF, TBXA2R, SIAH1, EGLN1, ONECUT2, BRCA1, PAX3, CCL5, CD24, UHRF1, TBC1D8B, FSCN1, NR4A3, NR0B1, CYP2C19, PTK2, RECK, FGFR1, E2F5, ITIH5, GATA3, JAK2, MYADM, NFAT5, HPSE, PODXL, SYK, YAP1, NEO1, NRF1, BRCA2

Column: mmc5.xlsx-TotalGO-Unnamed_801
Caption: Multimedia component 5
Genes (48): ZFPM2, MYLIP, PDLIM7, ARHGAP5, TRAF6, PROS1, ADAR, TBXA2R, MEF2A, STAT5A, MYC, SECISBP2, PCGF2, CCL5, DLL1, IRF4, NEO1, YES1, SRCIN1, STIM1, IFNB1, SOX5, PCNA, UHRF1, AGTR1, CCL20, PIK3C2B, MCL1, NR1H3, XRCC5, MECP2, CXCL12, CISH, GPS1, RUNX2, RELA, SYK, BMPR1A, TNK2, PICALM, PRKCZ, ERCC2, PTK2B, MAFB, ALOX5, ACTB, PODXL, RASSF2

Column: mmc5.xlsx-TotalGO-Unnamed_802
Caption: Multimedia component 5
Genes (49): GPC3, KDM5B, CD40, PRKCZ, STAT5A, MPRIP, ITCH, NEFL, LGR4, LATS2, GRB2, GPNMB, HPSE, ATG7, IRF7, PBX3, ECM1, AKT2, SMARCA4, TXNIP, FOXP1, ADAM9, ECHS1, TFEB, ZNF254, ZNF217, SECISBP2, IRS2, MARCKS, DAXX, ZNF493, FOXO1, MYC, FKBP1B, MAPK9, CD44, BCL6, CPEB1, CCRL2, CCL7, SH3GL2, IRF2, LEFTY2, FZD3, NR1H3, FGFR2, MAP3K14, TRADD, SH3PXD2A

Column: mmc5.xlsx-TotalGO-Unnamed_803
Caption: Multimedia component 5
Genes (47): RBBP4, BMAL1, MSLN, FURIN, BNIP3L, HOMEZ, CYBB, ZNF248, STIM1, CHD4, TFAP2A, NPAS3, STMN1, OTUD7B, RELA, VEGFC, ABCB1, HIF1A, BRMS1, RXRA, MED13, TGFBR2, IRS2, RCAN1, JARID2, ULBP2, VLDLR, FBXO8, PDGFA, MECP2, ETS1, DUSP10, GPS1, MMP9, PAX3, RAB13, UBE2A, CIAPIN1, SPIN1, GATA3, TNF, EPHA5, PTPN9, TRADD, RPL11, ATG5, CEMIP

Column: mmc5.xlsx-TotalGO-Unnamed_804
Caption: Multimedia component 5
Genes (49): SDC1, BMPR2, AQP4, XRCC5, BCL6, FURIN, BMF, GRM7, PDHA1, JARID2, CCN1, MASTL, RAC1, SMARCA4, RAD50, YWHAZ, GRM4, DRD1, PIM1, WNK1, TGFB2, ABCB1, GREM1, CEMIP, NLK, RAB18, DHFR, NR5A2, NAV3, KLF6, ITCH, CDK3, CD24, PTPN1, TNFRSF11A, IGF2BP2, TNFAIP3, SPIN1, MAP3K5, SERPINB9, ABL1, CASR, RASSF1, PRDM1, EDN1, BRD7, PRKAR1A, GRB2, BNIP3

Column: mmc5.xlsx-TotalGO-Unnamed_805
Caption: Multimedia component 5
Genes (46): TNKS2, PIK3CG, IER2, ROBO1, TAB2, PDCD10, MASTL, BMP2, SRCIN1, LCORL, PTPRD, PTTG1, ID1, CASR, RASSF2, ALK, ADAM12, SFRP4, NR4A3, SOCS6, CENPF, VEGFA, NTF3, UPF2, SMN1, DMTF1, PRKCD, CREB5, BRCA2, MPL, TNFAIP3, KMT5A, HDAC1, SND1, EIF3A, FOXP1, WNK1, KLF4, BMAL1, PTHLH, SMAD4, ITGB1, ETS1, BRMS1, SATB1, CIT

Column: mmc5.xlsx-TotalGO-Unnamed_806
Caption: Multimedia component 5
Genes (46): CD44, NFYC, FMOD, PSIP1, AGPAT2, S100A8, CDKN1A, XRCC2, PTPN14, YBX1, ZNFX1, PTGS2, ANK2, LATS2, MUC1, CD274, MCM8, YAP1, MTAP, ROBO1, HELLS, PPP1CC, BAG1, SPRED2, SMAD4, NR4A3, SLC33A1, COPS5, FBXO11, FOXO1, ID1, SMAD5, FOXP3, ADRB1, AR, GRB2, SCAI, DVL1, PRKAR1A, RHOA, BCL2, IL10, PRKCD, FANCA, SLC11A2, PCGF2

Column: mmc5.xlsx-TotalGO-Unnamed_807
Caption: Multimedia component 5
Genes (45): NKX3-1, SDC4, TAB3, CDKN1A, S100A9, TFAP2A, PDGFC, COL5A1, CLTC, HSPG2, HLA-G, RAD51, FOXP3, CPEB3, JAK2, ZNF28, HNRNPK, RAD23B, TNF, PBRM1, SFPQ, GNA13, PSAP, GPC3, PKP4, ETS1, DNMT1, PROX1, JMY, CASP7, MAGEA2, NET1, HNRNPA1, FGFRL1, ESRRA, PDCD10, ARIH2, TDG, ZFP36, RNF2, MYO10, ACVR1B, PPP1CC, MYC, HDAC8

Column: mmc5.xlsx-TotalGO-Unnamed_808
Caption: Multimedia component 5
Genes (46): PLAU, VEGFC, IFI27, MYADM, SLC33A1, RBFOX2, CALCR, IRF5, CSNK1A1, FAF1, HNRNPA1, MAP3K7, ST7L, RNASEL, PCNA, FOXC1, SATB2, UBE2C, BRCA2, FBN2, E2F5, SLC11A2, SMARCD1, GSTP1, BNIP3L, UBQLN1, ABCA1, TP53BP2, DAPK3, SRC, PIAS3, CEMIP, PRKAR1A, CCN1, HNRNPK, LSP1, IFIT2, LGR4, TCL1A, SERPINB5, SRGAP1, ZNF83, ESRRA, CDK19, MAP3K14, DTL

Column: mmc5.xlsx-TotalGO-Unnamed_809
Caption: Multimedia component 5
Genes (45): DACT3, STOML2, PTEN, STK4, FLOT2, CNR1, TRIM71, TDG, PDCD10, FURIN, SDCBP2, TBC1D8B, ZNRF3, SOX5, NCOA1, BRD7, SHC1, CRIP2, PRDX6, LGR4, G3BP2, GATA3, IFI27, TLR7, IRF4, TGFBR1, ANO1, SATB1, RAB27A, GRB10, IFNB1, SPP1, HIVEP2, UBQLN1, MTPN, MRPL18, NCAM1, BDNF, MAGEA3, PDGFC, CDC40, NR3C2, TP53BP2, TLE4, TET1

Column: mmc5.xlsx-TotalGO-Unnamed_810
Caption: Multimedia component 5
Genes (46): GATA3, NRF1, BTK, TNK2, CCL5, DNAJB11, BMPR1B, SMAD1, EDN1, PIAS3, DYRK1A, HERC4, ACTB, PTPRF, TLE4, FURIN, AMOT, ITCH, MDM4, MTHFR, ACSL1, NRAS, SMN1, PSAP, NF1, PPARA, RAB11FIP2, SATB1, HMGA1, PRDX6, TAX1BP1, DYRK2, FASLG, EPHA5, ALK, PBX2, DMTF1, PDLIM5, CUL2, RBL1, CCN5, SIAH1, ELAVL1, NR2E1, FKBP1B, LRRFIP1

Column: mmc5.xlsx-TotalGO-Unnamed_811
Caption: Multimedia component 5
Genes (46): PPARA, MTPN, RAB14, IL6, FOXE1, JPH2, DDR1, LOXL2, CCRL2, GPNMB, ITCH, NCOA3, IGFBP3, MYLIP, CD24, EDN1, PSIP1, SMARCD1, CTNND1, FOXP1, PRKCD, HMGA1, MTHFR, TPM1, ERBB4, PIK3C2B, NR1H3, HIPK1, WEE1, RASSF2, RHOA, POU2F1, RET, SOX6, BMI1, SH3GL2, DEFB4B, ATG16L1, MCL1, EPHA5, CDK1, TFRC, BCL2L11, VIM, DYRK2, TMEM64

Column: mmc5.xlsx-TotalGO-Unnamed_812
Caption: Multimedia component 5
Genes (46): LGALS9, ZNF254, BNIP3L, CPEB1, RHOA, PBRM1, TICAM2, HOMEZ, RASSF2, TSPAN1, INPP4B, KIF26B, FOXM1, ETS2, RAN, VLDLR, EPHA2, SYNCRIP, EPHA5, TCF21, SOCS2, SATB2, MUC1, ERBB4, FANCA, AKT2, FOXO3, BMI1, NKX3-1, KDM5B, NEDD9, RBBP8, CCND3, NRF1, SRCIN1, ABL2, MARF1, SPP1, RCAN1, ECM1, PAX6, KLK6, FAS, XPA, PICALM, TGIF2

Column: mmc5.xlsx-TotalGO-Unnamed_813
Caption: Multimedia component 5
Genes (45): SOD3, ATG5, CHD4, ATF6, SDC1, CASP8AP2, TNFAIP3, UBE2I, MAGEA2, FOXC1, SPP1, MYADM, FOXM1, TTK, EIF4G1, BBC3, TLR4, SHC1, ROCK1, CDK1, PAX3, ANXA1, SOD2, CYP19A1, GNA13, ULBP2, MUC1, TSPYL2, SMAD1, TLR7, SLC6A6, CASP8, IRF2, TREM2, IL6, WWP1, MAPK8, CD40, FOXO1, BCL2L11, TF, EYA1, BRPF3, POSTN, RAB5B

Column: mmc5.xlsx-TotalGO-Unnamed_814
Caption: Multimedia component 5
Genes (45): SLC2A1, RAD52, DRD1, XRCC5, RUNX3, PICALM, ABL1, PRDM1, SGPL1, PTPRD, PRKG1, TIA1, NFIB, CCN2, EYA1, PIK3R1, HERC4, TRPS1, ERBIN, PHF14, SATB2, TFAP2A, MAGEA2, PADI2, SREBF1, RASSF1, GNAI1, ETV1, ERCC2, GRM7, DAPK1, PDHA1, FSCN1, SPRY1, SERPINB9, NR1H4, NR4A3, HNF4G, SOCS4, GNAI3, GPC5, NR5A2, MYLK, CEMIP2, GREM1

Column: mmc5.xlsx-TotalGO-Unnamed_815
Caption: Multimedia component 5
Genes (44): SPDEF, NRP2, E2F6, CXCL2, EXOSC2, MT1M, CREB5, PDLIM7, SPRY1, VEGFA, GNAI1, NAIP, SEMA4D, APAF1, SDHD, PSIP1, KDM2B, LGALS9, EIF3A, IRF2, MYD88, GPS1, ENG, TAB2, ARHGAP19, ARHGAP5, SUFU, PCGF2, ESR1, BACH1, PTTG1, GPC5, KDM3A, JAK1, CDK1, CXCL12, DEDD, IRF4, TIA1, FOXO3, GATM, LRRFIP1, POSTN, NR4A3

Column: mmc5.xlsx-TotalGO-Unnamed_816
Caption: Multimedia component 5
Genes (43): HELLS, CPEB3, ANK2, COPS5, PEA15, PTGS2, MAP3K12, NKX3-1, AKT2, PCGF2, DDR1, ERN1, PLXNB1, SOCS4, ADRB1, HOXA1, IARS1, HTR1B, LZTS1, FHIT, OSBPL6, FXN, THRB, YAP1, SETD2, AGO1, BMP7, KDM4A, MYD88, INPP5D, POLE3, NLN, CD8A, CDC42, LATS2, BRCA2, HDAC2, SH3PXD2A, KDM2B, JAK1, MAPK8, COL4A2, DRD1

Column: mmc5.xlsx-TotalGO-Unnamed_817
Caption: Multimedia component 5
Genes (45): TRPS1, CD1C, PBX1, ERN1, FLI1, IRAK1, AGO4, RAD23B, HSPA1B, MGST2, FKBP1B, ARNT, KDM3A, CIT, PTTG1, LIN28A, PROS1, LGALS9, IFNB1, MPL, NEDD4L, CASP7, NEFL, PAX3, NPEPL1, SFPQ, ABL2, FOXN3, FXN, DNM1L, RAD51, TET3, ILK, FOXC1, GLI3, TOPORS, BMPR1B, HOXA1, ANP32A, UHRF1, GPC3, PIK3CD, JAK2, RNF2, MTAP

Column: mmc5.xlsx-TotalGO-Unnamed_818
Caption: Multimedia component 5
Genes (46): IFI27, MAP3K7, IRF5, PIM3, TRAF6, GPC3, NPAS3, XRCC5, FOXO4, MYC, THSD7A, NFIB, CDX2, BRAP, MAP3K9, VAV3, MORC3, LSP1, CEMIP, SYK, WEE1, RAB1A, HDGF, FCGR2B, MAP3K14, RNASEL, SETD2, AQP4, BMP7, HNRNPA3, CDKN2A, YBX1, YWHAZ, TNFSF13, WWC1, SH3GL2, KLF12, PIK3CD, RBBP4, NR3C2, MGST2, MAPK8, ING4, FOXN3, IFNB1, HELLS

Column: mmc5.xlsx-TotalGO-Unnamed_819
Caption: Multimedia component 5
Genes (45): SECISBP2, NCOR2, CEMIP, FURIN, GRB2, BTRC, PIM1, BRCA1, IRF4, ITCH, NDRG2, MAP3K14, BRAP, ALOX5, TNFSF13, ADAMTS6, RAC1, CREB1, TET3, BNIP3L, HRAS, RBAK, FUT8, SDCBP2, ZNF493, TBC1D8B, ITGB1, PROS1, HOXA9, ZNF248, TRPS1, HIVEP2, NABP1, HIF3A, WWP1, MPPED2, TLR7, CNR1, TRIM71, FOXJ3, H2AX, BRD7, FZD6, BGLAP, KLF12

Column: mmc5.xlsx-TotalGO-Unnamed_820
Caption: Multimedia component 5
Genes (45): UPF2, PTPN9, RAB27A, POMC, TNK2, CXCR4, IGFBP3, PIK3R1, CCL20, ITIH5, NTRK3, CHEK1, TLR7, FASLG, EPHA5, GPC3, ETS1, PAX6, ALK, NABP1, DAXX, MAP4K4, HIF3A, ACTB, NLN, GLI3, SERPINH1, ZNF248, NKX3-1, AKT1, NF1, HDAC1, TCEAL1, BRD7, IRS2, SYCP1, PLCXD3, BTK, AGTR1, DPYD, HOXA9, HSF2, TRIM32, PRKCD, GPS1

Column: mmc5.xlsx-TotalGO-Unnamed_821
Caption: Multimedia component 5
Genes (45): YWHAZ, RYR3, ITGA6, GLI3, DEK, MAP4K4, GRB2, POU2F1, SPIN1, GPNMB, SLC11A2, SDC1, SET, TPM1, HDAC9, HDAC8, ITGB3, FKBP1B, CEMIP, PRKAR1A, NRAS, PAX6, RPL11, TFEB, FOXC1, ADAM9, ATR, SOX6, RDX, ADAR, CCRL2, UBR5, ILF3, TNFAIP3, IFI27, DMTF1, ICOSLG, TCF12, DICER1, TP73, CD24, CHUK, SERPINB9, NCKAP1, SPRED2

Column: mmc5.xlsx-TotalGO-Unnamed_822
Caption: Multimedia component 5
Genes (45): MASTL, FOXP1, C1QTNF9, PRKCD, RAB1A, CDX2, ZNFX1, BRD7, ETS1, SLC33A1, PTK2B, TCF21, BMPR2, TGFBR2, ATR, NLN, ILF3, CD24, PSIP1, EPHA2, ECHS1, FLOT2, HIPK1, HOMEZ, IKBKB, ARIH2, RXRA, MARF1, ZFPM2, PTPRD, JAK3, TRAF3, SDC4, ITGB1, SRC, FMR1, FZD3, STAT1, BBC3, FANCA, GDNF, ESR2, NR4A3, SKI, FURIN

Column: mmc5.xlsx-TotalGO-Unnamed_823
Caption: Multimedia component 5
Genes (44): DMTF1, STK4, HSPA8, UBE2C, E2F6, CASR, IGF2, VLDLR, PRKCZ, FGFR2, ZEB1, PSAP, PBRM1, RAB14, MUC1, DOCK4, ATF6, CYP19A1, KLF4, CREG1, ESR2, DACT3, MTPN, HMGA2, CCR6, NKX3-1, BTK, ID1, GRM7, MAP3K5, NFAT5, RAB13, PRKAR1A, SRCIN1, IRF7, CREB1, SYNCRIP, CASP8, IGFBP3, ESR1, JMY, CDX2, PCGF2, RELA
